Source: Rummagene, which extracts columns of genes from supplementary tables. Genes are given as human symbols even where the study used another organism, and not in the table's order.

Genes (17): ARHGAP31, A2ML1, ADAMTS1, ALDH18A1, ACTB, ACAD8, BCOR, BAZ2B, ANKS6, BMP2, ACTC1, B3GLCT, B4GALT7, BPTF, ALMS1, ADK, ACVR2B
Column: 41525_2025_512_MOESM1_ESM.pdf-0-Symbol

Genes (19): FKTN, CHST3, DSG1, FBN1, DCHS1, CYP24A1, CBL, FAT4, FBLN5, G6PC3, EFEMP2, ELN, CHD4, CDK13, CCDC22, ENPP1, CHD7, CDC42, CRELD1
Column: 41525_2025_512_MOESM1_ESM.pdf-1-BRAF

Genes (20): KANSL1, HDAC7, LZTR1, GDF1, GATA6, HAND1, HRAS, MAP2K1, MAP3K7, LTBP2, JAG1, GPC4, KDM6A, GPC3, GJA1, MAP4K4, LEFTY2, MAP2K2, IGFBP7, KRAS
Column: 41525_2025_512_MOESM1_ESM.pdf-2-GATA4

Genes (21): NEK8, MED12, NR2F2, MEIS2, NDUFAF3, NKX2-5, MED13L, NODAL, NOTCH1, MRAS, MYH6, NF1, NRXN1, NOTCH2, MEIS1, NDUFS2, MGP, NEK9, NKX2-6, NRAS, NDUFB8
Column: 41525_2025_512_MOESM1_ESM.pdf-3-MAPK1

Genes (23): SCO2, SARDH, PBX1, POLR3A, PHACTR3, PSMD12, SHOC2, RAD21, SMAD6, PTPN11, SIX1, RAB23, RIT1, RRAS2, RRAS, PPP1CB, RPL27, RASA1, SGO1, SMAD3, SKIC3, PRDM5, RAF1
Column: 41525_2025_512_MOESM1_ESM.pdf-4-NSD1

Genes (9): SURF1, SOS1, TBX1, SPTBN1, TBX5, WASHC5, SPRED1, ZEB2, TAF1
Column: 41525_2025_512_MOESM1_ESM.pdf-6-SMC39126structural_maintence_ofcdls_chromosomes_3

Paper: PMC12280026
